Paper: PMC7529585
Source: Rummagene, which extracts columns of genes from supplementary tables. Genes are given as human symbols even where the study used another organism, and not in the table's order.

Column: 41388_2020_1433_MOESM3_ESM.xlsx-1_Targets_genes-Apoptosis
Caption: Data File S1
Genes (439): CDKN2A STK3 RNF7 BCL6 DDX41 CBL INSRR CDKN2C FAS TRAF3 HSP90AA1 TP63 BCL2 PAWR CCNH CKS1B DCC IFNA14 CAPN1 NME3 HSPB1 MAPK14 RAD51 IGF1R BRAF ATF4 HSPA9 PRRG2 DFFA IKBKG PRKCQ ARID4A PIK3C2G NTRK1 PGLYRP2 HIP1 TFDP2 PLK1 CUL5 AIF1L F7 ERCC2 PRKCB APEX1 IKBKB CD40 BAD RIPK3 IFNA17 MAP3K6 BAP1 DAPK3 SCARB2 TFDP1 CTNNB1 HSPA8 GNPTG MAP3K15 BIRC3 E2F4 KALRN CCNB1 NBN PRKCZ BARD1 CDKN1C BAG4 TRAF4 PTK2B JUN XRCC4 ZNF443 IFNA13 RBL2 ATF6B GPAT4 PTGS1 DPF2 BAG1 MAD2L1 AKT3 PIK3CG BCL7B MDM4 PTEN TRADD MAPK10 HSP90B1 SOD1 MCM2 STK17A HSPA1B DUSP7 HSPA2 IRF1 SGK3 HSPA1A MRE11 CAMKK2 RBX1 TGM2 CAB39L XRCC5 NME5 IGF1 XIAP BOK PPP1R15A CD70 MAD2L2 BNIP3L STAT5A PRKCI DNAJB4 TNFRSF1B RELA RAB11FIP3 PIK3CB BCL2L1 BIRC2 SKP2 CASP6 CGRRF1 DNASE2 MAPK7 IFNA7 ATF2 NME6 BAX PTPN13 CASP9 PRKCE E2F3 PDCD6IP TRAF6 DGKG CHUK GSK3B CAMKK1 IL17A CEBPB DAPK2 ANXA6 CUL4A MPO CRYAB TGM1 IGFBP2 IFNA1 PLD1 BNIP2 SGK1 PTK2 MAP3K7 STAT5B CASP8 HMOX2 UGT1A9 AATF STAT3 CASP4 LITAF ATF6 LETM2 RHOA FKBP8 CKS2 CREM PCNA FOXM1 MAP4K1 CCNE2 SIAH1 CDK2 CDK4 ERBB3 BRCA1 BAK1 CNR2 MASP1 SPHK2 DNASE1L2 DGKB STAT1 BAG5 NFKBIB BAG3 SGK2 CUL1 TP53 MCL1 STK17B CUL4B CDK7 MCM3 CDK5 RELB CDKN2D BNIP3 MAPK9 PDE1B IFNA2 TGM3 MCM6 RIPK1 PRKCD CAB39 TP73 F13A1 MAPK3 CASP7 CUL2 BCL10 CRY1 TNFRSF11A HSPA5 CDKN1B RB1 PRKCA ATF7 GZMH P2RX1 HRK SNX27 PRKCG ANXA5 E2F6 BCL2A1 TRAIP DAXX CDK9 IFNA16 CCNA1 CCNE1 ATF3 CCND1 FADD ERBB4 RAD50 FOXO3 SKP1 BCL2L2 PKN1 IFNA8 CDKN2B ERBB2 IFNA10 CCNC NFKBIA PTGS2 PRKCH YWHAZ E2F5 FOXO1 MAPK1 RBL1 GSR HSPD1 HELLS SOCS2 F9 BNIP1 PRF1 MYD88 BAG6 PIK3CD HSPA1L CTSD GRB2 XRCC1 CCNB2 CFLAR IFNA6 CASP1 CDC34 CDK8 ENDOG BBC3 DNASE1 RIPK2 BIRC7 SPHK1 EGFR PKN3 BIK CAV1 CASP5 BABAM2 CDC25A MAP3K1 ERCC1 CBX4 CCND2 MAP4K5 DOCK1 BCL11B MYB TNFSF10 HUS1 CCNG1 SOD2 MAP4K3 ATM MAPK12 MAP2K4 CRY2 C1R LETM1 EXOG HGF TNFRSF10B MADD CASP3 UBA1 CHEK1 RAF1 ATF1 ETS1 CD38 TNFAIP3 NFKB1 CCNG2 JDP2 APAF1 AIF1 MCM7 UBE2O CDC42 RAD9A BCL2L11 BIRC6 FBLN1 RPA3 TRAF2 AKT2 NFKB2 FOS NOS2 DUSP6 PROC SNCA CCNA2 MAP2K6 MEX3B HSP90AB1 MCM5 FOXK2 TNFSF11 MAPK8 GPX4 REL DFFB CCNF IFNB1 PRRG1 DDIT3 PML CDC7 TRAF5 MAPK4 DNASE1L3 PKN2 NFATC1 UBE3A PAK2 HTATIP2 CD27 DIABLO MYBL1 TNF PAK1 POR ABL1 CDKN1A APP ANXA13 TNFRSF11B DAPK1 SFRP5 BCL3 BCL2L10 GULP1 IFNA5 DNASE1L1 MYC HSF1 MAP2K7 CHEK2 MAP3K3 AGTR2 CDC25B CAPN6 RAD17 TDP2 MAP2K3 UBE2Z SOCS3 F10 IFNA4 RAD23B CD14 CDC25C MAP2K1 BFAR MDM2 CREB1 TGFB1 CASP2 DNASE2B ERCC3 HMOX1 RARB MAP3K14 NOS3 GZMB CDC20 IFNA21 CASP10 PAX7 EIF2AK2 GPX1 CAPN9 BTK NEDD8 MAP4K2 INSR RBBP6 AKT1 CDK6 NOS1 FAF1 PTPN6 MAP3K5 MYBL2 CASP14 PIK3CA TNFRSF10A FOSL1 HSPA4

Column: 41388_2020_1433_MOESM3_ESM.xlsx-1_Targets_genes-DNA_rep
Caption: Data File S1
Genes (104): RAD52 RUVBL2 POLG2 SFPQ RAD54B PARP1 WRNIP1 POLD3 POLK POLL POLH NONO LIG3 FANCF PARP4 CHAF1A TP53BP1 FBH1 EME1 XRN2 RAD54L SPRTN FANCC TOPBP1 H2AX DCLRE1B FANCD2 RBM14 HMGB2 SMC1A UPF1 REV3L UBE2B GTF2H1 POLE USP1 FANCL BIRC5 FANCA RECQL5 RRM2B NCOA6 XAB2 POLB GADD45A POLE2 MNAT1 NUDT1 PARP2 POLN CRY2 PTTG1 FANCG RFC1 PARP3 TDP1 KCTD13 MGMT CHAF1B PNKP FANCE DCLRE1C LIG4 RAD18 TOP2A DCLRE1A BID RPA1 IP6K3 TYMS EPC2 XRCC2 GADD45G GTF2H2 BLM EEF1E1 CSNK1E XRCC3 HMGB1 ERCC6 RECQL4 MMS19 POLI APEX2 GTF2H5 BRCA2 PRPF19 IGHMBP2 RECQL ERCC5 ATR TREX1 CRY1 POLD1 UHRF1 CSNK1D ATRX RFC4 BTG2 EMSY MUS81 VRK3 UVRAG LIG1

Column: 41388_2020_1433_MOESM3_ESM.xlsx-1_Targets_genes-P53
Caption: Data File S1
Genes (141): TNFRSF9 SERPINE2 TP53BP2 PLAGL1 NOTCH2 TNFRSF19 SNAI2 NOX5 ERN1 CIDEC FASN AIFM3 DAP TUBB CD2 FASLG CEBPG RPS3A SERINC3 TP53I3 JMY C9 KAT2B EIF5A SSTR3 PDCD5 PRUNE2 TIMP3 SMAD3 LAG3 FOXL2 PDCD6 PPP2R1A SFN SMNDC1 PIDD1 PRKDC PRKRA NDUFS3 TIAL1 UNC13B PLG COL4A3 CD24 PGBD3 SIVA1 PYCARD AIFM1 BCL2L13 TIGAR SORT1 RUNX3 WT1 IFI16 CDIP1 DPF1 CIDEB FEM1B NDUFA13 IL12B CRADD CUL3 UTP11 NLRP1 HDAC9 PLAGL2 HTT PPP2CA LTA IL19 PERP SART1 TP53INP1 PPP1R13B EP300 E2F1 KLRK1 LCK LGALS12 TNFRSF25 NCR1 NLRP3 NUDT2 IL12A MX1 SST SLAMF7 TBX5 CCNK DDX20 BID PCBP4 BIRC5 PCSK9 GADD45B TUBB4B AIFM2 APOE CASP8AP2 ALOX15B CRTAM SERPINB5 YES1 PDCD7 TNFSF14 TLR2 ADGRB1 TNFSF8 DYRK2 ACVR1B LALBA BAK1 MED1 TPD52L1 PMAIP1 STAG1 DAP3 COQ8A GML CETP INHBA FASTK RYR2 NGFR MAL INHA TNFSF12 GCH1 TRIM35 SIRT1 SCO2 DEDD HIPK2 TIA1 PRODH PTH CD5 THBS1 BCLAF1 PTPRC ADORA1

Column: 41388_2020_1433_MOESM3_ESM.xlsx-2_CSTVRS_07161016MN_platemap-SYMBOL; 41388_2020_1433_MOESM3_ESM.xlsx-3_MDAH_allshRNA_modt_Zscore-Unnamed_4; 41388_2020_1433_MOESM3_ESM.xlsx-6_SKOV3_allshRNA_modt_Zscore-Unnamed_4
Caption: Data File S1
Genes (678): CDK8 CDKN2A F7 BTK CAB39L HMGB1 MYB GTF2H5 PIK3CG PIK3C2G H2AX PLAGL2 FANCG POLD1 GSR TP53BP1 MAP3K5 PTPN6 NFKBIB HSPA9 MUS81 PDCD6 TRIM35 TLR2 DNAJB4 CRY1 MDM2 IFI16 ABL1 BIRC5 TNF PLK1 FKBP8 MAPK4 BFAR HDAC9 DCLRE1C TP63 TOP2A KAT2B MAP3K15 DPF2 PPP1R15A PCBP4 SSTR3 CD24 POR PIK3CB RAD54L IGFBP2 POLE2 POLB SERPINB5 PRKCE DNASE1L3 JUN CAPN6 REV3L HGF PKN3 PARP3 ATR TP53INP1 PTPN13 PTEN STK17B IGF1R BCL2L13 LIG4 CCND2 CEBPG LIG1 ALOX15B PARP2 FASTK CCNG2 DYRK2 PTGS2 FASN ETS1 DOCK1 DNASE2B MCM7 FBH1 MRE11 TBX5 CASP14 TNFAIP3 LAG3 CDKN2D PGLYRP2 PRKCQ BAG3 CDKN2B CDK5 CDC42 TIGAR CCNH RELA CCNG1 ATF3 EP300 SFPQ RPS3A SORT1 RAD18 SOD2 XRCC1 HSPA5 CD38 IP6K3 CCNB1 PRKCA BCL3 PRKCI TRAF5 IFNA10 WRNIP1 TNFRSF25 CCNE2 CEBPB PRRG2 BARD1 DAPK3 BIRC7 PTK2 RUNX3 CAMKK2 CGRRF1 PRKCH IFNA21 NFKBIA APP SFRP5 ATF6B FANCF SNCA TRADD IGF1 MAPK12 ERCC6 PARP1 BCL7B E2F6 SOCS3 STAT1 PRKDC PAWR SKP1 IL12B CASP8 CDK7 AIFM3 NDUFS3 BCL2L1 BCL11B F9 TNFRSF11B MPO PTTG1 GPX1 CIDEB CD5 RFC4 CHAF1A NME6 DFFB GSK3B ANXA13 CFLAR MAPK10 CUL5 PPP2R1A CASP4 PRKCG TNFRSF19 UNC13B INSR BCL2L2 IFNA14 F10 CASP10 PRKCZ PDCD7 SNAI2 TRAIP PLD1 CDIP1 TNFRSF10B XRCC3 INHBA ATF6 SOD1 RARB PTGS1 RB1 HSP90AA1 MYD88 MAP2K1 CDKN1C UBE2O HIP1 MAPK7 STK17A MCM6 ADGRB1 MCM3 ADORA1 SMC1A RHOA FOXO1 TDP1 UBA1 HMGB2 CCNF TRAF6 DGKB DAPK1 CD27 TP53I3 UBE2B ERBB2 MAD2L2 TNFRSF10A MAPK1 IFNA16 MYBL1 FBLN1 MAPK3 CDC20 SIVA1 APEX2 NOS1 TNFRSF9 AKT1 PDE1B POLG2 E2F5 CASP1 PAX7 E2F1 BRAF CCNE1 BRCA1 PRUNE2 GTF2H2 SGK2 RIPK1 FANCE ARID4A TNFSF14 LALBA BAG5 MAP4K1 SART1 MADD LETM2 E2F4 GCH1 HUS1 TUBB4B BIRC3 TNFRSF11A HSPB1 BIRC6 CDC25C CKS1B PKN1 ERBB3 IRF1 YWHAZ UBE2Z PIK3CD NOTCH2 BAK1 FASLG PRKCD HTATIP2 NFKB1 STAT5B PKN2 PDCD5 CASP7 FANCD2 RBM14 RAB11FIP3 TGM3 PDCD6IP NCR1 MAL DCC CDKN1B ANXA5 EIF2AK2 NBN RYR2 APAF1 CSNK1E AIFM2 CD14 SST PRODH PARP4 BIRC2 P2RX1 GTF2H1 TRAF3 BAD RAD50 CAPN9 FOXL2 IKBKG RAD9A GADD45G CDK6 NEDD8 CTSD CRADD TYMS C9 AKT3 AKT2 ZNF443 BTG2 IFNA8 IFNA5 AIFM1 SIRT1 SCARB2 KCTD13 CASP6 DNASE1L1 EPC2 SLAMF7 TNFRSF1B CASP5 RBL1 BNIP2 PLG CCNA2 STK3 PAK1 IFNA4 PLAGL1 FAS HELLS ERBB4 BCL2L11 CHEK1 SERPINE2 RPA1 TGM2 MCM2 LETM1 NLRP3 THBS1 TP73 BNIP3L POLD3 NGFR CETP ATRX UHRF1 AIF1 LGALS12 IKBKB BAP1 DAP SERINC3 POLH ATF7 BNIP1 MAP2K3 TP53 TUBB YES1 CDK2 ATF2 DDX20 PTPRC BAG1 LITAF HMOX2 FEM1B PROC MYBL2 XRCC4 RAF1 TFDP2 ERCC3 TNFSF8 RBBP6 AGTR2 CBX4 RAD54B POLI PTK2B HMOX1 BOK ERN1 BAX TDP2 FANCC MCL1 MASP1 HSPA8 CAPN1 NME3 IGHMBP2 ATF1 FOXK2 POLK SMAD3 MAP4K3 MAP3K6 PCNA EIF5A XRN2 CD2 CDC25A NTRK1 CREM BRCA2 MYC MAP3K1 BCL6 EME1 DAP3 DNASE2 MDM4 CASP8AP2 RIPK2 PRPF19 DDX41 CAV1 KALRN NCOA6 CASP9 HIPK2 TIA1 TPD52L1 MX1 POLE C1R CUL2 SNX27 GPAT4 NFKB2 BAG6 GZMB UBE3A HSPA1A IFNA2 SPHK1 MCM5 FOXO3 KLRK1 PPP1R13B NOX5 CUL4B NUDT1 CDK4 TNFSF12 ATF4 EMSY FADD HSPA4 DNASE1 CBL GADD45B IFNA17 GZMH NOS3 PML IFNA13 BABAM2 CHAF1B RAD52 BIK PTH GNPTG COQ8A MAP3K3 CCNB2 CD40 CDKN2C RRM2B VRK3 SMNDC1 ATM BCL10 MMS19 STAT5A CRY2 RELB INHA GULP1 GADD45A RECQL CCNA1 PIK3CA CREB1 BAG4 RECQL5 CAMKK1 PRF1 ERCC2 CDKN1A F13A1 IL17A TP53BP2 PMAIP1 DCLRE1B PRKRA GML STAG1 CD70 UVRAG SKP2 FAN1 CNR2 DAPK2 MAD2L1 IFNA1 CCNK HSPA2 CTNNB1 AATF PAK2 MAP2K4 XRCC2 COL4A3 PPP2CA BCL2 RUVBL2 XRCC5 ENDOG SGK1 CASP2 CUL3 SGK3 NUDT2 PERP APEX1 FOXM1 PRRG1 BCLAF1 RPA3 RAD17 CAB39 CHEK2 MAP4K2 ANXA6 DAXX HSP90AB1 HSP90B1 IL12A TRAF4 IFNB1 RIPK3 GPX4 FOSL1 TOPBP1 FANCA DUSP7 UGT1A9 FAF1 PNKP SOCS2 MAPK8 BNIP3 EXOG MAP3K14 CKS2 ERCC1 JDP2 SCO2 LCK CCND1 NDUFA13 TGFB1 FOS USP1 MAPK9 PIDD1 CRTAM CHUK IFNA7 TIAL1 E2F3 TREX1 MNAT1 MEX3B PYCARD ERCC5 LTA MED1 HTT CCNC XIAP RFC1 DFFA CDK9 WT1 CDC25B RECQL4 SFN BLM SPHK2 POLL BBC3 MGMT XAB2 HSF1 PCSK9 DGKG PGBD3 CDC7 RBL2 DEDD CUL1 EGFR POLN NLRP1 JMY REL UTP11 INSRR IL19 RNF7 MAPK14 PRKCB DDIT3 NME5 SPRTN MAP2K7 RAD51 MAP2K6 NONO BCL2A1 LIG3 MAP3K7 GRB2 CRYAB APOE DCLRE1A HSPD1 RAD23B IFNA6 CDC34 HSPA1B HSPA1L DNASE1L2 TRAF2 STAT3 AIF1L CSNK1D SIAH1 EEF1E1 MAP4K5 BCL2L10 CUL4A RBX1 TGM1 NOS2 DPF1 DUSP6 ACVR1B DIABLO TFDP1 UPF1 TIMP3 TNFSF10 HRK NFATC1 TNFSF11 CASP3 BID

Column: 41388_2020_1433_MOESM3_ESM.xlsx-5_MDAH_syntethic_Let_by_gene-Unnamed_2
Caption: Data File S1
Genes (21): EXOG SFPQ CETP LGALS12 ATR BCL2L1 RFC4 USP1 REV3L TYMS ERCC5 PRPF19 NEDD8 CCNA1 DNASE1L3 ANXA6 SMC1A RBX1 HSPA5 IGFBP2 SIAH1

Column: 41388_2020_1433_MOESM3_ESM.xlsx-7_SKOV3_synthetic_let_by_gene-Unnamed_2
Caption: Data File S1
Genes (26): CASP3 RELB STAG1 STAT5B JDP2 PGLYRP2 SFPQ CASP1 FOXO3 RFC1 CAMKK1 EEF1E1 ATR P2RX1 SGK2 MAP3K6 HSF1 GTF2H2 DNASE2B ANXA13 BCL2L1 RBL1 ERBB2 USP1 POLD3 TIGAR

Column: 41388_2020_1433_MOESM3_ESM.xlsx-8_Validation_screening_targets-SYMBOL
Caption: Data File S1
Genes (48): P2RX1 POLD3 CDK1 RFC4 TIGAR ERCC5 PRPF19 DGKG EXOG DNASE2B GTF2H2 SMC1A CCNC CASP3 SIAH1 JDP2 CAMKK1 CASP1 ANXA13 USP1 IGFBP2 PGLYRP2 BRCA1 CETP STAG1 CCNA1 EEF1E1 GEN1 ERBB2 STAT5B REV3L MAP3K6 DNASE1L3 HSF1 SFPQ ANXA6 LGALS12 NEDD8 RFC1 HSPA5 ATR FOXO3 RELB RBL1 TYMS SGK2 BCL2L1 RBX1

Column: 41388_2020_1433_MOESM3_ESM.xlsx-9_Validation_screening_results-Unnamed_1
Caption: Data File S1
Genes (5): BCL2L1 SGK2 SFPQ USP1 ATR
